Paper: PMC13564295
Source: Rummagene, which extracts columns of genes from supplementary tables. Genes are given as human symbols even where the study used another organism, and not in the table's order.

Column: v1.xml-Table_1-Gene
Genes (7): ATG5, HAS2, MAP1LC3B, PTGS2, PTX3, TNFAIP6, YAP1
